Gene lists read by software from the paper's tables and supplementary files (Rummagene). Names were converted to human gene symbols, whatever the organism studied; row order is not kept.

Genes (17): KLK7, RPL22, VIM, RPL4, PSMD3, FLG, CTSV, ANXA3, TXN, CFL1, PPIA, CCT6A, RPS27, TRIM29, RPS5, CPA4, LY6D
Column: mmc2.docx-1-Symbol
Caption: Tables E1-E7

Paper: PMC5667587
